Paper: PMC12765658
Source: Rummagene, which extracts columns of genes from supplementary tables. Genes are given as human symbols even where the study used another organism, and not in the table's order.

Column: FSN3-14-e71304-s001.docx-3-Target_Name
Genes (9): AKT2 GSK3B AKT3 PIK3CA INSR PIK3CD AKT1 GSK3A IRS1

Column: FSN3-14-e71304-s001.docx-4-Target_Genes_Name
Genes (12): AGPAT2 PDGFRB GSK3B RAC1 JAK2 MIF PRKCB ESR2 CASP3 ACACB CTSD SREBF2

Column: FSN3-14-e71304-s001.docx-4-Target_Genes_Name_1
Genes (12): FASN STAT1 RAF1 PDPK1 MMP9 PRKCD AKT1 DRD1 ACE KCNMA1 CCL5 GSTM1

Column: FSN3-14-e71304-s001.docx-4-Target_Genes_Name_2
Genes (12): DRD2 RPS6KA3 ALDH2 CDK4 PIK3CA FGFR1 KCNMB1 MTOR PRKCE STAT1 ACHE GSTP1

Column: FSN3-14-e71304-s001.docx-4-Target_Genes_Name_3
Genes (12): PRKCE ALDH2 ACHE THRB RPS6KA3 KCNMB1 GSTP1 CDK4 PIK3CA FGFR1 MTOR DRD2

Column: FSN3-14-e71304-s001.docx-4-Target_Genes_Name_4
Genes (12): PIK3CD EGFR HIF1A NOS2 PRKCQ FLT3 CFTR THRB RPS6KA3 KIT ADORA1 AURKA

Column: FSN3-14-e71304-s001.docx-4-Target_Genes_Name_5
Genes (12): FLT3 ADORA1 KIT PIK3CD CFTR TYMS HIF1A NOS2 RXRA AURKA EGFR PRKCQ

Column: FSN3-14-e71304-s001.docx-4-Target_Genes_Name_6
Genes (11): ADRB1 PRKCZ RXRA MAPK8 PPARA PARP1 CNR1 GCGR BCHE IGF1R ENPP1

Column: FSN3-14-e71304-s001.docx-4-Target_Genes_Name_7
Genes (11): BCHE PPARA PRKCZ CNR1 ENPP1 SCD IGF1R GCGR PARP1 MAPK8 ADRB1

Column: FSN3-14-e71304-s001.docx-4-Target_Genes_Name_8
Genes (11): ENPP1 PRKCZ BCHE PPARA ADRB1 PARP1 IGF1R MAPK8 CNR1 GCGR SLC5A2

Column: FSN3-14-e71304-s001.docx-4-Target_Genes_Name_9
Genes (11): PRKCZ SRC BCHE MAPK8 CNR1 GCGR ADRB1 IGF1R ENPP1 PARP1 PPARA

Column: FSN3-14-e71304-s001.docx-4-ABL1
Genes (11): PTK2 SREBF2 ESR1 GSK3A ADRB2 CASP1 PDE4D CTSB MET PRKCA INSR
